Paper: PMC12069319
Gene lists read by software from the paper's tables and supplementary files (Rummagene). Names were converted to human gene symbols, whatever the organism studied; row order is not kept.

Column: Table1.xlsx-Proteome_Discoverer_Output-Gene_Symbol; Table1.xlsx-OCAB_WT_BirA-Gene_Symbol; Table1.xlsx-OCAB_WT_BirA-Gene; Table1.xlsx-OCAB_p34_BirA-Gene_Symbol; Table1.xlsx-OCAB_p34_BirA-Gene; and 2 more
Genes (1500): AAK1, ABCD3, ABCE1, ABI1, ACACA, ACACB, ACAD8, ACIN1, ACLY, ACP1, ACTA1, ACTA2, ACTB, ACTBL2, ACTC1, ACTG1, ACTG2, ACTL6A, ACTL6B, ACTN1, ACTN2, ACTN3, ACTN4, ACTR1A, ACTR1B, ACTR2, ACTR3, ACTR5, ACTR8, ADA, ADAMTS9, ADAR, ADD3, ADNP, AGTPBP1, AHCTF1, AHSA1, AIFM1, AIMP1, AIMP2, AIP, AKAP1, AKAP11, AKAP8, AKAP8L, ALB, ALDH18A1, ALDOA, ALDOC, ALOX15, AMOT, AMPD2, ANKRD17, ANKRD28, ANKRD44, ANP32A, ANXA1, AP2A1, AP2B1, AP3D1, AP3M1, AP3M2, APBB1IP, AQR, ARAF, ARAP3, ARCN1, ARF1, ARF3, ARF4, ARF5, ARHGAP15, ARHGAP22, ARHGDIA, ARHGEF18, ARHGEF6, ARHGEF7, ARID1A, ARID1B, ARID2, ARL1, ARL8B, ARNT, ARPC1A, ARPC1B, ARPC2, ARPC3, ARPC4, ARPC5, ASH2L, ASPM, ATAD3A, ATAD3B, ATAD3C, ATG2B, ATN1, ATP1A1, ATP1A2, ATP1A3, ATP2A2, ATP2A3, ATP5F1A, ATP5F1B, ATP5F1C, ATP5MF, ATP5PB, ATXN1L, ATXN2L, ATXN3, AUTS2, BAG2, BAG6, BAP1, BAZ1B, BCAS2, BCAS3, BCCIP, BCKDHA, BCKDHB, BCL11A, BCL11B, BCL7A, BCL7B, BCL7C, BCLAF1, BCOR, BCR, BICD2, BIRC2, BIRC3, BIRC6, BLK, BLTP1, BLVRA, BMP2K, BRAF, BRCC3, BTF3, BUB3, BUD13, C1QBP, CACTIN, CAD, CAMK2A, CAMK2B, CAMK2D, CAMK2G, CANX, CAP1, CAPRIN1, CAPZA1, CAPZA2, CAPZB, CARD8, CARM1, CBFB, CBLL1, CBX5, CCAR1, CCNT1, CCT2, CCT3, CCT4, CCT5, CCT6A, CCT6B, CCT7, CCT8, CD2AP, CD2BP2, CD3D, CD3E, CD8A, CDC40, CDC5L, CDK1, CDK10, CDK12, CDK13, CDK14, CDK15, CDK16, CDK17, CDK18, CDK2, CDK20, CDK3, CDK4, CDK5, CDK6, CDK9, CDKN2AIP, CEP85, CFDP1, CFL1, CFL2, CGN, CHAMP1, CHAT, CHCHD3, CHD3, CHD4, CHD5, CHERP, CHORDC1, CIAPIN1, CIC, CILK1, CIZ1, CKAP5, CLEC16A, CLINT1, CLMN, CLPX, CLTC, CNN2, CNN3, CNOT1, CNOT12, CNOT2, CNOT3, CNOT6, CNOT6L, CNOT7, CNP, COG7, COIL, COL12A1, COPA, COPB1, COPG1, COPG2, COPS3, COPS4, COPS8, COPZ1, CORO1A, CORO1C, COXFA4, CPEB2, CPEB3, CPEB4, CPSF1, CPSF2, CPSF3, CPSF4, CPSF6, CPSF7, CRKL, CRNKL1, CRTC3, CSDE1, CSNK2A1, CSTA, CTBP1, CTPS1, CTSB, CTSC, CTTN, CUL4A, CUL4B, CUTC, CUX1, CYFIP1, CYFIP2, DARS1, DAZAP1, DBN1, DBT, DCAF7, DCK, DCP1A, DCTN1, DCTN2, DDB1, DDHD1, DDOST, DDX1, DDX17, DDX18, DDX19A, DDX19B, DDX20, DDX21, DDX23, DDX24, DDX39A, DDX39B, DDX3X, DDX3Y, DDX41, DDX42, DDX46, DDX5, DDX50, DDX55, DDX6, DECR1, DENND3, DERL1, DGCR8, DHFR, DHX15, DHX29, DHX9, DIABLO, DICER1, DIS3, DIS3L, DKC1, DLAT, DLD, DLST, DMAP1, DNAAF10, DNAH9, DNAJA2, DNAJA3, DNAJB1, DNAJB11, DNAJB4, DNAJB6, DNAJC11, DNM1L, DNM2, DNM3, DOCK2, DOCK6, DPF2, DPF3, DPM1, DPP3, DPYSL2, DRG1, DUSP18, DUSP28, DVL1, DVL2, DVL3, DYNLL1, DYNLL2, DYRK1A, DYRK1B, EBNA1BP2, ECH1, EDC4, EEF1A1, EEF1A2, EEF1B2, EEF1D, EEF1G, EEF2, EFHD1, EFHD2, EFTUD2, EHMT2, EIF2S2, EIF2S3, EIF3A, EIF3B, EIF3C, EIF3CL, EIF3D, EIF3E, EIF3F, EIF3G, EIF3H, EIF3I, EIF3K, EIF3L, EIF3M, EIF4A1, EIF4A2, EIF4A3, EIF4E, EIF4ENIF1, EIF4G1, EIF4G2, EIF4G3, EIF5A, EIF5A2, EIF5AL1, EIF5B, EIF6, ELAVL1, ELP4, ELP5, EML4, ENO1, ENO3, EPB41L5, EPC1, EPRS1, EPS15, EPS15L1, ERCC4, ERCC5, ERH, ESYT1, ESYT2, ETF1, EVL, EXOSC1, EXOSC10, EXOSC2, EXOSC3, EXOSC4, EXOSC5, EXOSC6, EXOSC7, EXOSC8, EXOSC9, F2, FAF2, FAHD2A, FAHD2B, FAM114A2, FAM120A, FAM91A1, FARSA, FARSB, FASN, FBL, FBLL1, FBRS, FBRSL1, FBXO11, FBXO7, FCRL2, FDPS, FER1L5, FERMT3, FGA, FGFR1, FGFR2, FGFR3, FGFR4, FGR, FIP1L1, FKBP15, FKBP5, FLII, FLNA, FLNB, FLNC, FMR1, FOXH1, FOXRED2, FRG1, FTSJ3, FUBP1, FUBP3, FUS, FXR1, FXR2, FYN, G3BP1, G3BP2, G6PD, GABPA, GALK1, GANAB, GAPDH, GAR1, GART, GATA3, GATAD2A, GATAD2B, GBE1, GCC2, GCDH, GCLM, GEMIN5, GEMIN7, GFAP, GFPT1, GFPT2, GID8, GIGYF2, GIT1, GIT2, GLYR1, GMDS, GNAI1, GNAI2, GNAI3, GNAO1, GNL2, GNPDA1, GNPDA2, GOLGA3, GOLGA5, GPATCH1, GPATCH4, GPKOW, GPS2, GPX4, GSE1, GSN, GSPT1, GSPT2, GTF2F1, GTF2F2, GTF2I, GTF3C5, GTPBP4, H1-2, H1-3, H1-4, H2AC1, H2AC12, H2AC20, H2AC21, H2AC25, H2AC6, H2AC7, H2AJ, H2AX, H2AZ1, H2AZ2, H2BC1, H2BC11, H2BC12, H2BC13, H2BC14, H2BC15, H2BC17, H2BC18, H2BC21, H2BC26, H2BC3, H2BC5, H2BC9, H3-4, H3-5, HADH, HAS1, HAT1, HAUS1, HAUS6, HAUS8, HAX1, HBB, HBD, HBE1, HBG1, HBG2, HBS1L, HCFC1, HCK, HCLS1, HDAC1, HDAC10, HDAC2, HDAC3, HDAC4, HDAC5, HDLBP, HELZ, HK1, HMG20A, HMG20B, HNRNPA0, HNRNPA1, HNRNPA1L2, HNRNPA2B1, HNRNPA3, HNRNPAB, HNRNPC, HNRNPCL1, HNRNPD, HNRNPF, HNRNPH1, HNRNPH2, HNRNPH3, HNRNPK, HNRNPL, HNRNPM, HNRNPR, HNRNPU, HNRNPUL1, HP1BP3, HSD17B10, HSD17B12, HSP90AA1, HSP90AB1, HSP90B1, HSPA1L, HSPA2, HSPA5, HSPA6, HSPA8, HSPA9, HSPB1, HSPD1, HTRA2, HTRA3, HYOU1, IARS1, IDH2, IDH3B, IDI1, IFI16, IGF2BP2, IGF2BP3, IGF2R, IKBKG, IKZF1, IKZF2, IKZF3, IL16, ILF2, ILF3, ILKAP, IMMT, IMPDH2, ING3, INO80, INPP5D, INTS12, IQCJ, IST1, ITCH, IVNS1ABP, IWS1, JMJD1C, KANSL3, KARS1, KAT5, KATNAL2, KDM1A, KDM2B, KDM3B, KDM6A, KEAP1, KHDRBS1, KHSRP, KIF11, KIF20B, KIF5A, KIF5B, KIF5C, KLC1, KLC2, KPNA2, KPNA3, KPNA4, KPNB1, KRT1, KRT10, KRT12, KRT13, KRT14, KRT15, KRT16, KRT17, KRT19, KRT2, KRT20, KRT25, KRT27, KRT28, KRT3, KRT4, KRT5, KRT6A, KRT6B, KRT7, KRT71, KRT72, KRT73, KRT74, KRT75, KRT76, KRT77, KRT79, KRT8, KRT80, KRT81, KRT83, KRT84, KRT86, KRT9, L2HGDH, L3MBTL3, LAMTOR1, LAMTOR3, LAMTOR4, LARP1, LARP1B, LARP4, LARS1, LAS1L, LASP1, LBR, LCK, LCP1, LDHA, LDHAL6A, LDHB, LDHC, LGMN, LIMA1, LIMD1, LIN54, LMNB1, LMNB2, LNPEP, LOXL3, LPCAT3, LRIF1, LRRC31, LRRC40, LSM12, LTBP2, LYAR, LYN, MACROH2A1, MACROH2A2, MAEA, MAGED1, MAK, MAP1A, MAP1B, MAP3K7, MAP4, MAP4K2, MAPKAP1, MAPRE1, MAPRE2, MAT2A, MATR3, MAVS, MBD2, MBD3, MBNL1, MBNL2, MBNL3, MBTD1, MCCC1, MCCC2, MCM2, MCM3, MCM3AP, MCM4, MCM5, MCM6, MCM7, MCRS1, MED1, MED20, MED6, MEF2D, MEIS1, MICAL1, MIF, MKI67, MLEC, MOB4, MOV10, MRGBP, MSN, MSTO1, MT-ATP6, MT-CO2, MT-ND1, MTA1, MTA2, MTA3, MTCH2, MTDH, MTHFD1, MTREX, MTX2, MUC19, MXRA5, MYBBP1A, MYEF2, MYH1, MYH10, MYH11, MYH13, MYH14, MYH2, MYH3, MYH4, MYH6, MYH7, MYH7B, MYH8, MYH9, MYL1, MYL12A, MYL3, MYL4, MYL6, MYL6B, MYL9, N4BP2, N4BP3, NACA, NAMPT, NAP1L1, NASP, NAT10, NBN, NCAPH, NCBP1, NCKAP1, NCKAP1L, NCLN, NCOA1, NCOA2, NCOA6, NCOR1, NDUFA10, NDUFA13, NEK9, NFKBIE, NFRKB, NHP2, NOL10, NOL6, NOL9, NOLC1, NONO, NOP2, NOP56, NOP58, NPM1, NPM3, NPTX1, NR3C1, NR5A2, NSFL1C, NSUN2, NT5C2, NUCLEOLIN, NUDC, NUDT21, NUDT5, NUFIP2, NUMA1, NUP107, NUP153, NUP214, NUP50, NUP54, NUP62, NUP88, NUP93, NUP98, NXF1, OBI1, OGA, OGT, OSTC, OTUB1, OXA1L, PABPC1, PABPC1L, PABPC3, PABPC4, PABPC4L, PABPC5, PACS1, PAICS, PAK1, PAK2, PAK3, PALLD, PATL1, PAXIP1, PBRM1, PC, PCBP1, PCBP2, PCBP3, PCCA, PCCB, PCF11, PCGF5, PCMT1, PCNA, PCNP, PDCD6IP, PDHA1, PDHB, PDIA3, PDIA6, PDP1, PDS5A, PES1, PEX14, PEX5, PFDN1, PFDN2, PFDN5, PFDN6, PFKL, PGAM5, PGK1, PGK2, PGM2, PGPEP1, PHB1, PHB2, PHC3, PHF10, PHF3, PHGDH, PIAS1, PIAS2, PIP, PKLR, PKM, PLCG2, PLEKHG1, PLIN2, PLIN3, PLRG1, PLS1, PLS3, POLD2, POLD3, POLDIP3, POLR2B, POLR2H, POM121, POMZP3, POTEE, POTEF, POTEI, POTEJ, POU2AF1, POU2F1, PPA1, PPA2, PPHLN1, PPIA, PPIH, PPIL1, PPM1G, PPP1CA, PPP1CB, PPP1CC, PPP1R10, PPP1R12A, PPP1R9B, PPP2CA, PPP2CB, PPP2R2A, PPP2R2D, PPP4C, PPP6C, PPP6R1, PPP6R2, PPP6R3, PRCC, PRDX1, PRDX2, PRDX4, PRDX5, PRDX6, PRKACA, PRKACB, PRKAR1A, PRMT1, PRMT5, PRMT7, PRPF19, PRPF3, PRPF4, PRPF40A, PRPF6, PRPF8, PRPS1, PRPS1L1, PRPS2, PRPSAP1, PRPSAP2, PRR5, PRRC2A, PRRC2B, PRSS1, PRSS2, PSD4, PSMA4, PSMA6, PSMA7, PSMA8, PSMB6, PSMC1, PSMC2, PSMC4, PSMC5, PSMC6, PSMD1, PSMD14, PSMD2, PSMD3, PSMD4, PSMD5, PSME3, PSPC1, PTBP1, PTCD3, PTPN23, PUF60, PUM1, PUM2, PYHIN1, R3HDM1, R3HDM2, RAB10, RAB13, RAB15, RAB1A, RAB1B, RAB35, RAB3GAP1, RAB3GAP2, RAB5A, RAB5B, RAB5C, RAB6A, RAB6B, RAB8A, RAB8B, RAC1, RAC2, RAC3, RAE1, RAF1, RALY, RALYL, RAN, RANBP10, RANBP2, RANBP9, RANGAP1, RARS1, RASAL3, RAVER1, RBBP4, RBBP5, RBBP6, RBBP7, RBM10, RBM17, RBM25, RBM26, RBM27, RBM33, RBM39, RBM4, RBM7, RBMS1, RBMS3, RCC2, RCOR1, RCOR3, RDH11, REPS1, RERE, RFC1, RGPD1, RGPD2, RGPD3, RGPD4, RGPD8, RIC8A, RICTOR, RIF1, RIN3, RING1, RMND5A, RNF113A, RNF2, RNPS1, RPA1, RPA2, RPL10, RPL10A, RPL10L, RPL11, RPL12, RPL13, RPL13A, RPL14, RPL15, RPL17, RPL18, RPL18A, RPL19, RPL21, RPL22, RPL23, RPL24, RPL26, RPL26L1, RPL27, RPL27A, RPL28, RPL3, RPL30, RPL31, RPL32, RPL34, RPL35A, RPL36, RPL38, RPL3L, RPL4, RPL5, RPL6, RPL7, RPL7A, RPL8, RPL9, RPLP0, RPLP1, RPN2, RPP30, RPRD1B, RPRD2, RPS11, RPS12, RPS13, RPS14, RPS15A, RPS16, RPS2, RPS20, RPS23, RPS24, RPS27, RPS27A, RPS27L, RPS3, RPS3A, RPS4X, RPS4Y1, RPS4Y2, RPS5, RPS6, RPS7, RPS8, RPS9, RPSA, RRP7A, RSBN1L, RSL1D1, RTN4, RUNX1, RUNX2, RUNX3, RUVBL1, RUVBL2, S100A8, S100A9, SAFB, SAFB2, SALL1, SALL2, SALL3, SAP30BP, SART1, SART3, SATB1, SATB2, SAV1, SBNO1, SCAF4, SCGB3A2, SCYL2, SDF2L1, SDHA, SEC13, SEC23A, SEC23B, SEC24B, SET, SF1, SF3A1, SF3A2, SF3A3, SF3B1, SF3B2, SF3B3, SFN, SFPQ, SFXN1, SFXN3, SHMT2, SIN3A, SKIC2, SLC16A1, SLC25A1, SLC25A10, SLC25A11, SLC25A12, SLC25A13, SLC25A20, SLC25A3, SLC25A31, SLC25A4, SLC25A5, SLC25A6, SLC2A1, SLC3A2, SMAP2, SMARCA1, SMARCA2, SMARCA4, SMARCA5, SMARCB1, SMARCC1, SMARCC2, SMARCD1, SMARCD2, SMARCD3, SMARCE1, SMC1A, SMC3, SMCHD1, SNRNP200, SNRNP35, SNRNP40, SNRNP70, SNRPA, SNRPA1, SNRPB, SNRPB2, SNRPD1, SNRPD2, SNRPD3, SNRPE, SNRPG, SNW1, SNX1, SNX2, SON, SP2, SPAG9, SPTAN1, SPTB, SPTBN1, SPTBN2, SPTBN4, SQSTM1, SRM, SRP14, SRP54, SRP68, SRSF11, SRSF3, SRSF4, SRSF5, SRSF6, SRSF9, SS18L1, SSBP1, SSBP2, SSBP3, SSBP4, SSR3, SSR4, STAG2, STAT1, STIM1, STK4, STMN1, STMN2, STOML2, STRAP, STRN, STX5, SUB1, SUCLA2, SUCLG1, SUGP2, SUGT1, SUMO1, SURF4, SVIL, SYNCRIP, SYNE1, SYNRG, TAB1, TAB2, TADA1, TADA3, TAF1, TAF10, TAF12, TAF15, TAF1L, TAF2, TAF4, TAF4B, TAF5, TAF5L, TAF6, TAF6L, TAF8, TAF9, TAF9B, TAGLN2, TAMM41, TARDBP, TARS1, TBC1D15, TBC1D17, TBL1X, TBL1XR1, TBL1Y, TBL3, TCERG1, TCF12, TCF3, TCF4, TCOF1, TCP1, TECR, TFIP11, TG, TGS1, THAP9, THEMIS, THOC2, THOC3, THOC6, THRAP3, TIMM23, TIMM50, TIPRL, TLE1, TLE2, TLE3, TLE4, TLE5, TLN1, TMED1, TMED10, TMEM165, TMEM33, TMOD3, TMPO, TNRC6A, TNRC6B, TNRC6C, TOMM22, TOMM40, TOX, TOX2, TOX3, TOX4, TP53, TPD52, TPD52L2, TPM1, TPM2, TPM3, TPM4, TPR, TPX2, TRA2A, TRAP1, TRAT1, TRIM25, TRIM28, TRIM4, TRIP12, TRMT1, TRPS1, TSLIG3A, TSN, TSNAX, TTF2, TUBA1A, TUBA1B, TUBA1C, TUBA3E, TUBA4A, TUBA4B, TUBAL3, TUBB, TUBB1, TUBB2A, TUBB2B, TUBB3, TUBB4A, TUBB4B, TUBB6, TUBB8, TUBG1, TUBG2, TUFM, TWF2, U2AF2, U2SURP, UBA1, UBA52, UBAP2, UBAP2L, UBB, UBC, UBE2D2, UBE2D3, UBE2I, UBE2M, UBE2N, UBE2NL, UBN1, UBR5, UCHL5, UIMC1, UPF1, UQCRC2, UQCRFS1, USH1C, USH2A, USP10, USP11, USP7, UTY, VANGL1, VAPA, VAPB, VARS1, VAV1, VBP1, VCL, VCP, VCPIP1, VDAC1, VDAC2, VDAC3, VPS4B, VPS51, VTN, WARS1, WASF2, WDHD1, WDR11, WDR18, WDR26, WDR33, WDR43, WDR45, WDR5, WDR70, WDR77, WDR82, WDR91, WIPI2, WNK2, XAB2, XIAP, XPNPEP3, XPOT, XRCC4, XRCC5, XRCC6, XRN2, YBX1, YEATS2, YEATS4, YES1, YLPM1, YPEL5, YTHDF1, YTHDF2, YTHDF3, YWHAB, YWHAE, YWHAG, YWHAH, YWHAQ, YWHAZ, YY1, YY2, ZBTB2, ZC3H11A, ZC3H14, ZC3H18, ZC3H4, ZC3HAV1, ZCCHC8, ZFP42, ZHX1, ZHX3, ZNF207, ZNF250, ZNF281, ZNF318, ZNF384, ZNF609, ZZZ3

Column: Table1.xlsx-OCAB_p35_BirA-Gene
Genes (146): ACTA1, ACTL6A, ADD3, ALOX15, AMOT, AP3M2, ARHGAP22, ARID1A, ARID2, ARL8B, ATXN2L, BCKDHA, BCL11A, BCL11B, BCL7A, BCL7B, BCL7C, CCAR1, CCT2, CCT3, CCT4, CCT5, CCT6A, CCT6B, CCT7, CCT8, CIC, CLEC16A, CTBP1, DAZAP1, DCTN1, DDX55, DDX6, DECR1, DPF2, DUSP18, DUSP28, EEF1A2, FBXO11, FOXRED2, FUBP3, GATA3, HDAC3, HSP90B1, HSPB1, IDH2, JMJD1C, KDM2B, KDM6A, KHSRP, KRT16, KRT17, KRT19, KRT5, LDHAL6A, LDHC, LMNB2, LOXL3, LPCAT3, LSM12, LTBP2, MAGED1, MCM3, MYH1, MYH13, MYH14, MYH2, MYH3, MYH4, MYH6, MYH7, MYH7B, MYH8, MYL1, MYL3, N4BP3, NAMPT, NCLN, NCOA2, NCOA6, NCOR1, NUFIP2, PBRM1, PCF11, PFDN1, PFDN5, PFDN6, PHF10, PLIN2, POTEJ, POU2AF1, POU2F1, PPA2, PSMC4, PUM1, PUM2, R3HDM1, R3HDM2, RALY, RAVER1, RBMS1, RBMS3, RPL15, RPS27, RPS27L, RUVBL1, RUVBL2, SALL1, SALL3, SAV1, SF3A2, SFXN3, SKIC2, SLC16A1, SMARCA2, SMARCA4, SMARCB1, SMARCC1, SMARCC2, SMARCD1, SMARCD2, SMARCD3, SMARCE1, SNRPA, SS18L1, SSBP2, SSBP3, SSBP4, TAF2, TARS1, TBL1X, TBL1Y, TCP1, TLE1, TLE2, TLE3, TLE4, TLE5, TOMM22, TUBB4A, UTY, VBP1, YLPM1, YTHDF1, ZHX1, ZHX3

Column: Table1.xlsx-OCAB_p40_BirA-Gene
Genes (159): ACTL6A, ACTL6B, ADD3, AKAP8, AMOT, ANKRD17, AP3M2, ARAP3, ARHGAP22, ARID1A, ARID1B, ARID2, ARL8B, ASPM, ATN1, ATXN1L, ATXN2L, BAZ1B, BCL11B, BCL7A, BCL7B, BCL7C, CBFB, CCAR1, CCT2, CCT3, CCT4, CCT5, CCT6A, CCT6B, CCT7, CCT8, CDK10, CEP85, CLPX, CYFIP1, DAZAP1, DCTN1, DDX6, DHFR, DLAT, DNAJA3, DPF2, DPF3, DUSP18, EEF1A2, FAHD2A, FAHD2B, FBRS, FBRSL1, FBXO11, FOXRED2, FUBP1, FUBP3, GATA3, GCLM, HAS1, HAX1, HELZ, HMG20B, HSPB1, HSPD1, JMJD1C, KDM2B, KDM3B, KDM6A, KHSRP, KIF20B, KRT4, KRT5, LMNB2, LOXL3, LPCAT3, LSM12, MAGED1, MAT2A, MBNL1, MCM3, MCM3AP, MCM5, MCM6, MEF2D, MYEF2, MYL6B, N4BP3, NAMPT, NCOA2, NCOR1, NHP2, NR5A2, NUFIP2, PABPC1, PABPC1L, PABPC5, PBRM1, PFDN1, PFDN5, PFDN6, PHF10, POTEJ, POU2AF1, POU2F1, PRPF4, PRRC2B, PUM1, PUM2, R3HDM1, R3HDM2, RALY, RBMS1, RBMS3, RCOR1, RERE, RPS27, RPS27L, RPS4Y2, RUNX1, RUVBL1, RUVBL2, SALL2, SAV1, SF1, SFXN3, SKIC2, SLC16A1, SMARCA2, SMARCA4, SMARCB1, SMARCC1, SMARCC2, SMARCD1, SMARCD2, SMARCD3, SMARCE1, SNRNP35, SNRPA, SS18L1, SSBP2, SSBP3, SSBP4, TBL1X, TBL1XR1, TBL1Y, TCP1, TLE1, TLE2, TLE3, TLE4, TLE5, TMED1, TNRC6A, TOMM22, TRAP1, TUBB4A, TWF2, UTY, VANGL1, VAV1, VBP1

Column: Table1.xlsx-Venn-Gene_FC_increased_and_significant
Genes (67): ACP1, ACTBL2, ALB, AMOT, AP3M2, ARHGAP22, ARID1A, ARL8B, BCL7A, BCL7B, BCL7C, BCOR, CCT2, CCT5, CCT7, CCT8, CLEC16A, DAZAP1, DCTN1, DPF2, DUSP18, EEF1A2, FOXRED2, GATA3, HAS1, JMJD1C, KDM6A, KRT17, KRT4, LDHAL6A, LDHC, LMNB2, LPCAT3, LYAR, MAGED1, MCRIP1, MUC19, MYL1, MYL3, NCLN, POU2AF1, POU2F1, PPA2, PUM2, R3HDM1, R3HDM2, RAVER1, RBMS1, RBMS3, RIN3, SAV1, SCYL2, SKIC2, SLC16A1, SMARCA2, SMARCB1, SNRPA, SS18L1, TAF2, TARS1, TLE1, TLE5, TRMT1, TUBB4A, TWF2, UTY, VCL

Column: Table1.xlsx-Venn-Single
Genes (41): ACP1, ACTBL2, ALB, AP3M2, ARHGAP22, ARL8B, BCL7A, BCL7B, CCT2, CCT5, CCT7, CCT8, DAZAP1, DUSP18, GATA3, HAS1, JMJD1C, LMNB2, LYAR, MCRIP1, MUC19, NCLN, POU2AF1, POU2F1, PUM2, R3HDM1, R3HDM2, RBMS1, RBMS3, RIN3, SCYL2, SKIC2, SMARCA2, SMARCB1, SNRPA, SS18L1, TAF2, TARS1, TLE5, TRMT1, VCL

Column: Table1.xlsx-Venn-Unnamed_8
Genes (8): BCL7C, BCOR, CLEC16A, DPF2, FOXRED2, KRT17, PPA2, SLC16A1

Column: Table1.xlsx-Venn-Unnamed_9
Genes (9): ARID1A, DCTN1, KDM6A, LDHAL6A, LDHC, RAVER1, TLE1, TUBB4A, UTY

Column: Table1.xlsx-Venn-Unnamed_10
Genes (9): AMOT, EEF1A2, KRT4, LPCAT3, MAGED1, MYL1, MYL3, SAV1, TWF2
